Gene lists read by software from the paper's tables and supplementary files (Rummagene). Names were converted to human gene symbols, whatever the organism studied; row order is not kept.

Genes (5): CMA1, CSF1, MMP7, PRKCI, SERPINF1
Column: main.nxml--Gene_symbol
Caption: in both MN and MCD as compared with healthy controls but in opposite direction (**Table 3**)  Differentially regulated proteins with opposite directionality in MCD versus MN versus NUpregulated in MN; downregulated in MCDMMP7SERPINF1Downregulated in MN; upregulated in MCDCSF1CMA1PRKCI

Genes (20): ANG, CCL11, CST3, F2, HAMP, HRG, IL17RC, IL33R, LGALS3, MAP2K4, MAPK11, MED1, PDCD1LG2, PI3, PSMA2, RBP4, REG4, SPOCK2, TFF2, TFPI
Column: mmc2.xlsx-Table_S4_P1_MN_up-Unnamed_2
Caption: Supplementary Tables 4–11

Genes (22): ALDOA, CASP3, CBX5, CD47, CHEK1, CRYZL1, CST7, EGF, ENTPD3, FOLH1, IGF1, IL1B, KPNB1, LYN, NME2, POR, SNX4, SRC, TOP1, XPNPEP1, XRCC6, YWHAZ
Column: mmc2.xlsx-Table_S5_P2_MN_down-Unnamed_2
Caption: Supplementary Tables 4–11

Genes (31): ADGRE2, ALB, C2, C3, CCL21, CDH1, CFI, CPB2, CSF3, ECM1, F10, F2, FETUB, GPNMB, GSN, HJV, HS6ST1, HSPA1A, ICAM1, LSAMP, LYZ, MB, NEGR1, PLG, SELE, SERPINA10, SERPINA4, SERPINC1, SERPINF2, TNFRSF17, TNNI3
Column: mmc2.xlsx-Table_S6_P3_MCD_down-Unnamed_2
Caption: Supplementary Tables 4–11

Genes (29): APOA1, BCL2, C6, CAMK2A, CAMK2B, CAMK2D, CD40LG, CHST6, FGF16, GAPDH, HK2, HSD17B10, HSP90AB1, KYNU, LRP1B, MDH1, METAP2, NMT1, PCSK7, PF4, PKM, PLA2G7, SBDS, SERPINE2, SH2D1A, SHBG, SIGLEC6, STAT1, STAT3
Column: mmc2.xlsx-Table_S7_P4_MCD_up-Unnamed_2
Caption: Supplementary Tables 4–11

Genes (196): ACVR1B, ADAM9, ADGRG5, AFM, AGT, AIMP1, AKT2, ANGPT1, ANXA2, ANXA5, APP, ARSA, ASAH2, ATP5PO, AZU1, BCAM, BCL2A1, BCL2L2, BCL6, BDNF, BGN, BMP1, BMP6, BMP7, BPI, BTK, C1R, CA13, CA4, CA6, CAMK1, CCL1, CCL2, CCL20, CCL22, CCL7, CCL8, CCN4, CD163, CD200R1, CD226, CD36, CD70, CD80, CD83, CD86, CDH15, CDH5, CDON, CFB, CKM, CLEC1B, CNDP1, CNDP2, CNTN1, CNTN2, CNTN4, CNTN5, COL23A1, COTL1, CPNE1, CRK, CSK, CST4, CTSC, CTSH, CTSS, CXCL8, DCTPP1, DKK4, DPP7, DSG1, ECE1, EDA, EDAR, EGFR, EHMT2, EIF4G2, EIF5, ELANE, ENG, ENO2, ENPP7, ENTPD1, EPHA10, EPO, EPS15L1, EREG, FER, FGF17, FGF20, FLT3, GDF2, GOT1, GP6, GPC3, GPC6, GPI, GRB2, GSTP1, HMGB1, HMOX2, HSPD1, ICAM2, ICOSLG, IDS, IGF1R, IGFBP3, IL10RA, IL12RB1, IL13RA1, IL16, IL17RA, IL27RA, IL36R, INS, KIT, KLK12, KRAS, KRT18, L1CAM, LGALS7, LIFR, LRIG3, LRP8, LTA4H, MAP2K1, MAPK12, MATK, METAP1, MIF, MMP9, MPL, MPO, MSN, MST1R, NAAA, NSFL1C, NTRK3, NUDCD3, OSM, P4HB, PAFAH1B2, PARK7, PCNA, PDE4D, PDK1, PDPK1, PDXK, PFDN5, PGAM1, PGLYRP1, PLAUR, PLCG1, PLXNC1, PPIA, PPIF, PRKCA, PRTN3, PSME1, PTPN11, PTPN6, RASA1, RET, RPS27A, RPSA, SCGB2A1, SELP, SERPINA7, SHC1, SHH, SPARCL1, STAB2, STK16, SUMO3, TAGLN2, TEK, TF, TGM3, TNFRSF13B, TNFSF14, TNFSF18, TNFSF8, TNNT2, TPI1, TPM4, TPT1, TYRO3, UBC, UBE2I, UBE2N, UFC1, VEGFD, VSIR, WIF1, WNT7A
Column: mmc2.xlsx-Table_S8_P5_MCD_and_MN_down-Unnamed_2
Caption: Supplementary Tables 4–11

Genes (195): ACP5, AGRP, AKR1A1, AMH, AMIGO2, ANGPT2, ANGPTL4, ANP32B, APOM, ATP5F1B, B2M, BID, BIRC3, BMP10, CCL23, CCL26, CCL27, CCL28, CCN2, CCN6, CD27, CD300C, CD55, CD59, CD93, CDH12, CEBPB, CFHR5, CHGA, CHI3L1, CKAP2, CLEC4M, COL18A1, COLEC11, CPE, CRELD1, CSF3R, CSRP3, CST5, CTSA, CTSB, CTSZ, CXCL10, CXCL12, CXCL13, CXCL16, DCTN2, DKK1, DKK3, DLL1, DPT, DSC2, DSCAM, DYNLRB1, EDA2R, EFEMP1, EFNA2, EFNB2, EPHA1, EPHA2, EPHB2, EPHB6, ERAP1, ERP29, ESM1, F5, F7, F9, FAM107B, FCER2, FGF7, FGFR4, FLRT2, FSTL3, FUT5, GAS1, GCG, GCKR, GDF15, GDF9, GFRA1, GNLY, GZMA, H1-2, HAAO, HAVCR2, HEMK2, HGFAC, HINT1, HMGCR, HSPB1, IFNL1, IGFBP1, IGFBP2, IGFBP4, IGFBP6, IL15RA, IL1RAPL2, IL22RA1, IL25, ING1, IRF1, ITIH4, JAG1, JAK2, JAML, JUN, KIR2DL4, KLK8, LAG3, LAYN, LDLR, LGALS3BP, LTBP4, LYPD3, MAPK1, MAPKAPK2, MATN2, MDK, MET, MMP10, MMP12, MRC1, MST1, NACA, NBL1, NCR1, NLGN4X, NME1, NOTCH3, NPPB, NR3C1, NRXN1, NRXN3, NTF3, NTN1, PAPPA, PCSK9, PDGFB, PEBP1, PEX5, PGD, PGF, PIANP, PIAS4, PLAU, POSTN, PRDX1, PRDX6, PRKCB, PRSS22, PTH, RAC1, RELT, RETN, RGMA, RGMB, RNF43, RPS6KA5, RSPO3, RTN4R, SAA1, SERPINA3, SERPINA5, SFRP1, SIRT2, SLAMF6, SMAD2, SMOC1, SNRPF, SOD3, SOST, SPP1, STC1, STUB1, TFF3, TGFBI, TGFBR3, THBS2, TIMP3, TNFRSF10D, TNFRSF1A, TNFRSF1B, TNFRSF21, TNFRSF4, TNFRSF9, TNFSF13B, TNNI2, UBB, UBE2G2, UNC5C, UNC5D, USP25, WFIKKN2, ZNRF3
Column: mmc2.xlsx-Table_S9_P6_MCD_and_MN_up-Unnamed_2
Caption: Supplementary Tables 4–11

Genes (594): A2M, ACP1, ACP5, ACVR1B, ADAM12, ADAM9, ADGRE2, ADGRG5, ADSL, AFM, AGRP, AGT, AIMP1, AIP, AK1, AKR1A1, AKR7A2, AKT2, ALB, AMH, AMIGO2, ANGPT1, ANGPT2, ANGPTL4, ANP32B, ANXA2, ANXA5, APOA1, APOB, APOE, APOM, APP, AREG, ARSA, ARTN, ASAH2, ATP5F1B, ATP5PO, AZU1, B2M, BAD, BCAM, BCL2, BCL2A1, BCL2L2, BCL6, BDNF, BGN, BID, BIRC3, BMP1, BMP10, BMP6, BMP7, BPI, BRF1, BST1, BTK, C1R, C2, C3, C6, CA13, CA4, CA6, CALR, CAMK1, CAMK2A, CAMK2B, CAMK2D, CAMKK1, CAT, CCL1, CCL18, CCL2, CCL20, CCL21, CCL22, CCL23, CCL26, CCL27, CCL28, CCL3L1, CCL7, CCL8, CCN2, CCN4, CCN6, CCNB1, CD109, CD163, CD200R1, CD226, CD27, CD300C, CD33, CD36, CD40LG, CD48, CD55, CD59, CD5L, CD70, CD80, CD83, CD86, CD93, CDH1, CDH12, CDH15, CDH5, CDON, CEBPB, CFB, CFD, CFHR5, CFI, CFL1, CFP, CHGA, CHI3L1, CHST2, CHST6, CKAP2, CKM, CLEC11A, CLEC1B, CLEC4M, CLEC7A, CMA1, CNDP1, CNDP2, CNTF, CNTFR, CNTN1, CNTN2, CNTN4, CNTN5, COL18A1, COL23A1, COLEC11, COTL1, CPB2, CPE, CPNE1, CRELD1, CRK, CSF1, CSF3, CSF3R, CSK, CSRP3, CST4, CST5, CTSA, CTSB, CTSC, CTSG, CTSH, CTSS, CTSZ, CX3CL1, CXCL10, CXCL12, CXCL13, CXCL16, CXCL8, CYP3A4, DBNL, DCTN2, DCTPP1, DKK1, DKK3, DKK4, DLL1, DPP7, DPT, DSC2, DSCAM, DSG1, DYNLRB1, ECE1, ECM1, EDA, EDA2R, EDAR, EFEMP1, EFNA2, EFNB2, EFNB3, EGFR, EHMT2, EIF4G2, EIF4H, EIF5, ELANE, ENG, ENO2, ENPP7, ENTPD1, EPHA1, EPHA10, EPHA2, EPHB2, EPHB6, EPO, EPS15L1, ERAP1, EREG, ERP29, ESM1, F10, F2, F5, F7, F9, FABP1, FAM107B, FCAR, FCER2, FER, FETUB, FGF10, FGF16, FGF17, FGF20, FGF5, FGF7, FGF8, FGFR3, FGFR4, FLRT2, FLT3, FN1, FSTL3, FTCD, FUT5, GAPDH, GAS1, GCG, GCKR, GDF15, GDF2, GDF9, GFRA1, GFRA3, GHR, GNLY, GOT1, GP6, GPC3, GPC6, GPI, GPNMB, GRB2, GREM1, GSN, GSTP1, GZMA, H1-2, H2AC25, H3C1, HAAO, HAVCR2, HEMK2, HGF, HGFAC, HINT1, HJV, HK2, HMGB1, HMGCR, HMOX2, HP, HPGD, HS6ST1, HSD17B1, HSD17B10, HSP90AB1, HSPA1A, HSPA8, HSPB1, HSPD1, ICAM1, ICAM2, ICOS, ICOSLG, IDS, IFNL1, IGF1R, IGFBP1, IGFBP2, IGFBP3, IGFBP4, IGFBP6, IL10, IL10RA, IL10RB, IL11, IL12RB1, IL12RB2, IL13RA1, IL15RA, IL16, IL17RA, IL17RD, IL1R2, IL1RAP, IL1RAPL2, IL22RA1, IL25, IL27RA, IL2RG, IL34, IL36R, IL3RA, IL6R, IL6ST, IMPDH2, ING1, INS, INSR, IRF1, ISG15, ITIH4, JAG1, JAG2, JAK2, JAM3, JAML, JUN, KIR2DL4, KIT, KLK11, KLK12, KLK8, KRAS, KRT18, KYNU, L1CAM, LAG3, LAYN, LBP, LDLR, LEPR, LGALS3BP, LGALS7, LIFR, LMNB1, LRIG3, LRP1B, LRP8, LRRK2, LSAMP, LTA4H, LTBP4, LY9, LYPD3, LYZ, MAP2K1, MAPK1, MAPK12, MAPK3, MAPK8, MAPKAPK2, MATK, MATN2, MATN3, MB, MCL1, MDH1, MDK, MET, METAP1, METAP2, MFGE8, MFRP, MIF, MMP10, MMP12, MMP7, MMP9, MPL, MPO, MRC1, MRC2, MSLN, MSN, MST1, MST1R, NAAA, NACA, NAMPT, NAPA, NBL1, NCR1, NCR3, NEGR1, NLGN4X, NME1, NMT1, NOTCH1, NOTCH3, NPPA, NPPB, NR1D1, NR3C1, NRXN1, NRXN3, NSFL1C, NTF3, NTN1, NTRK1, NTRK2, NTRK3, NUDCD3, OSM, P4HB, PAFAH1B2, PAK6, PAPPA, PARK7, PCNA, PCSK7, PCSK9, PDE4D, PDE5A, PDGFA, PDGFB, PDK1, PDPK1, PDXK, PDXP, PEBP1, PECAM1, PEX5, PF4, PFDN5, PGAM1, PGD, PGF, PGLYRP1, PIANP, PIAS4, PKM, PLA2G2A, PLA2G7, PLAU, PLAUR, PLCG1, PLG, PLXNC1, POSTN, PPIA, PPIF, PRDX1, PRDX6, PRKCA, PRKCB, PRKCD, PRKCI, PRKCQ, PRKCZ, PRSS22, PRSS3, PRTN3, PSME1, PTH, PTPN11, PTPN6, PYY, RAC1, RAC3, RAD51, RAN, RASA1, RELT, RET, RETN, RGMA, RGMB, RNF43, RPS27A, RPS3A, RPS6KA5, RPSA, RSPO3, RSPO4, RTN4R, S100A7, SAA1, SBDS, SCGB2A1, SELE, SELL, SELP, SEMA6A, SERPINA10, SERPINA3, SERPINA4, SERPINA5, SERPINA7, SERPINC1, SERPIND1, SERPINE2, SERPINF1, SERPINF2, SFRP1, SH2D1A, SHBG, SHC1, SHH, SIGLEC6, SIRT2, SKP1, SLAMF6, SLC25A18, SLITRK5, SMAD2, SMOC1, SNCA, SNRPF, SOD1, SOD2, SOD3, SOST, SPARCL1, SPHK1, SPINT1, SPP1, STAB2, STAT1, STAT3, STC1, STIP1, STK16, STUB1, SUMO3, SYNCRIP, TAGLN2, TEK, TF, TFF3, TGFBI, TGFBR3, TGM3, THBS2, TIMP2, TIMP3, TKT, TLR2, TNFRSF10A, TNFRSF10B, TNFRSF10D, TNFRSF11B, TNFRSF12A, TNFRSF13B, TNFRSF17, TNFRSF1A, TNFRSF1B, TNFRSF21, TNFRSF4, TNFRSF8, TNFRSF9, TNFSF13B, TNFSF14, TNFSF18, TNFSF8, TNNI2, TNNI3, TNNT2, TPI1, TPM4, TPT1, TYK2, TYRO3, UBB, UBC, UBE2G2, UBE2I, UBE2N, UCHL1, UFC1, UNC5C, UNC5D, USP25, VEGFD, VSIR, WFIKKN2, WIF1, WNK3, WNT7A, YWHAQ, ZNRF3
Column: mmc1.xlsx-Table_S1_MCD_vs_N-Unnamed_2
Caption: Supplementary Tables 1–3

Genes (660): A2M, ABL2, ACE2, ACP5, ACVR1B, ADAM9, ADAMTS13, ADCYAP1, ADGRG5, ADM, AFM, AGRP, AGT, AIF1, AIMP1, AK1, AKR1A1, AKR7A2, AKT2, ALDOA, AMH, AMIGO2, ANG, ANGPT1, ANGPT2, ANGPTL4, ANP32B, ANXA2, ANXA5, APOB, APOE, APOM, APP, ARID3A, ARSA, ARSB, ASAH2, ATP5F1B, ATP5PO, AURKB, AZU1, B2M, BCAM, BCAR3, BCL2A1, BCL2L1, BCL2L2, BCL6, BDNF, BGN, BID, BIRC3, BIRC5, BMP1, BMP10, BMP6, BMP7, BPI, BSG, BST1, BTK, C1R, C3, C5, CA13, CA4, CA6, CA9, CADM3, CAMK1, CAMK1D, CASP3, CBX5, CCDC80, CCL1, CCL11, CCL14, CCL16, CCL17, CCL18, CCL19, CCL2, CCL20, CCL22, CCL23, CCL24, CCL25, CCL26, CCL27, CCL28, CCL3L1, CCL7, CCL8, CCN2, CCN4, CCN6, CD109, CD163, CD177, CD200R1, CD207, CD22, CD226, CD27, CD300C, CD36, CD47, CD55, CD59, CD63, CD70, CD80, CD83, CD86, CD93, CDC42BPB, CDH12, CDH15, CDH2, CDH5, CDON, CEBPB, CFB, CFC1, CFHR5, CFP, CHEK1, CHGA, CHI3L1, CHRDL1, CKAP2, CKM, CLEC1B, CLEC4M, CLEC7A, CLIC1, CMA1, CMPK1, CNDP1, CNDP2, CNTFR, CNTN1, CNTN2, CNTN4, CNTN5, COL18A1, COL23A1, COLEC11, COTL1, CPE, CPNE1, CRELD1, CRK, CRLF2, CRP, CRYZL1, CSF1, CSF3R, CSK, CSRP3, CST3, CST4, CST5, CST6, CST7, CTF1, CTSA, CTSB, CTSC, CTSH, CTSS, CTSV, CTSZ, CX3CL1, CXCL1, CXCL10, CXCL11, CXCL12, CXCL13, CXCL16, CXCL6, CXCL8, CYCS, CYP3A4, DAPK2, DCTN2, DCTPP1, DDR2, DKK1, DKK3, DKK4, DKKL1, DLL1, DLL4, DNAJC19, DPP7, DPT, DSC2, DSCAM, DSG1, DUSP3, DYNLRB1, DYRK3, ECE1, EDA, EDA2R, EDAR, EFEMP1, EFNA2, EFNA4, EFNA5, EFNB2, EGF, EGFR, EHMT2, EIF4G2, EIF5, EIF5A, ELANE, ENG, ENO2, ENPP7, ENTPD1, ENTPD3, ENTPD5, EPHA1, EPHA10, EPHA2, EPHA5, EPHB2, EPHB4, EPHB6, EPO, EPOR, EPS15L1, ERAP1, EREG, ERP29, ESAM, ESM1, ESR1, F10, F11, F2, F5, F7, F9, FABP1, FABP3, FABP5, FAM107B, FAM3B, FCER2, FER, FGF17, FGF2, FGF20, FGF4, FGF7, FGFR1, FGFR4, FLRT2, FLRT3, FLT3, FLT4, FN1, FOLH1, FSTL1, FSTL3, FUT5, GAS1, GCG, GCKR, GDF15, GDF2, GDF9, GDI2, GFRA1, GHR, GNLY, GOT1, GP1BA, GP6, GPC3, GPC6, GPI, GPT, GRB2, GRK2, GRN, GSTA3, GSTP1, GZMA, GZMH, H1-2, H2BC21, HAAO, HAMP, HAVCR2, HDAC8, HEMK2, HGFAC, HINT1, HMGB1, HMGCR, HMGN1, HMOX2, HNRNPA2B1, HNRNPAB, HNRNPK, HRG, HSPB1, HSPD1, IBSP, ICAM2, ICOSLG, IDS, IDUA, IFNA10, IFNL1, IGF1, IGF1R, IGFBP1, IGFBP2, IGFBP3, IGFBP4, IGFBP5, IGFBP6, IGFBP7, IL10RA, IL12RB1, IL13RA1, IL15RA, IL16, IL17RA, IL17RB, IL17RC, IL18BP, IL18R1, IL1B, IL1R2, IL1RAP, IL1RAPL2, IL2, IL22RA1, IL25, IL27RA, IL3, IL33R, IL36R, IL37, ING1, INS, IRF1, ITIH4, JAG1, JAK2, JAML, JUN, KIR2DL4, KIT, KLK12, KLK14, KLK3, KLK6, KLK7, KLK8, KNG1, KPNB1, KRAS, KRT18, L1CAM, LAG3, LAYN, LCN2, LDLR, LGALS3, LGALS3BP, LGALS4, LGALS7, LGMN, LIFR, LILRB1, LRIG3, LRP1, LRP8, LRPAP1, LTA4H, LTBP4, LTBR, LY86, LYN, LYPD3, LYVE1, MAP2K1, MAP2K4, MAPK1, MAPK11, MAPK12, MAPK14, MAPK3, MAPKAPK2, MAPT, MASP1, MATK, MATN2, MBD4, MDK, MED1, MET, METAP1, MFGE8, MIA, MICB, MIF, MMEL1, MMP1, MMP10, MMP12, MMP16, MMP7, MMP9, MPL, MPO, MRC1, MSN, MSR1, MST1, MST1R, NAAA, NACA, NBL1, NCK1, NCR1, NLGN4X, NME1, NME2, NOTCH3, NPPB, NR3C1, NRXN1, NRXN3, NSFL1C, NTF3, NTN1, NTN4, NTRK2, NTRK3, NUDCD3, NXPH1, OCIAD1, OPCML, OSM, P4HB, PAFAH1B2, PAK3, PAK5, PAPPA, PARK7, PCNA, PCSK9, PDCD1LG2, PDE11A, PDE1A, PDE3A, PDE4D, PDGFB, PDK1, PDPK1, PDXK, PEBP1, PEX5, PFDN5, PGAM1, PGD, PGF, PGLYRP1, PI3, PIANP, PIAS4, PIK3CG, PLA2G1B, PLAU, PLAUR, PLCG1, PLK1, PLXNC1, POR, POSTN, PPBP, PPIA, PPIF, PPP3R1, PPY, PRDX1, PRDX6, PRKCA, PRKCB, PRKCI, PRLR, PROC, PROS1, PRSS1, PRSS2, PRSS22, PRSS27, PRTN3, PSMA1, PSMA2, PSME1, PTH, PTK2, PTK6, PTN, PTPN11, PTPN6, PYY, RAC1, RAD51, RAN, RARRES2, RASA1, RBM39, RBP4, REG4, RELT, REN, RET, RETN, RGMA, RGMB, RNF43, ROR1, RPS27A, RPS6KA3, RPS6KA5, RPSA, RSPO3, RTN4R, S100A9, SAA1, SCARF1, SCGB2A1, SECTM1, SELP, SEMA6B, SERPINA3, SERPINA5, SERPINA7, SERPINF1, SERPING1, SET, SFN, SFRP1, SHC1, SHH, SIGLEC7, SIRT2, SLAMF6, SLAMF7, SLPI, SMAD2, SMAD3, SMOC1, SMPDL3A, SNRPF, SNX4, SOD2, SOD3, SOST, SPARC, SPARCL1, SPHK1, SPHK2, SPINT1, SPOCK1, SPOCK2, SPON1, SPP1, SPTAN1, SRC, STAB2, STAT6, STC1, STK16, STK17B, STUB1, SUMO3, SYNCRIP, TAGLN2, TEK, TF, TFF1, TFF2, TFF3, TFPI, TG, TGFBI, TGFBR3, TGM3, THBS2, THBS4, TIMP3, TKT, TNF, TNFAIP6, TNFRSF10D, TNFRSF11A, TNFRSF13B, TNFRSF13C, TNFRSF14, TNFRSF1A, TNFRSF1B, TNFRSF21, TNFRSF4, TNFRSF9, TNFSF11, TNFSF12, TNFSF13B, TNFSF14, TNFSF15, TNFSF18, TNFSF8, TNNI2, TNNT2, TOP1, TPI1, TPM2, TPM4, TPSB2, TPT1, TXNDC12, TYK2, TYMS, TYRO3, UBB, UBC, UBE2G2, UBE2I, UBE2N, UFC1, UFM1, UNC5C, UNC5D, USP25, VAV1, VCAM1, VEGFA, VEGFD, VSIR, VTA1, WFIKKN2, WIF1, WNK3, WNT7A, XPNPEP1, XRCC6, YWHAZ, ZAP70, ZNRF3
Column: mmc1.xlsx-Table_S2_MN_vs_N-Unnamed_2
Caption: Supplementary Tables 1–3

Genes (142): A2M, ADGRE2, AK1, AKR7A2, ALB, ALDOA, ANG, APOA1, APOB, APOE, BCL2, BST1, C2, C3, C6, C9, CAMK2A, CAMK2B, CAMK2D, CASP3, CBX5, CCL11, CCL18, CCL21, CCL3, CCL3L1, CD109, CD40LG, CD47, CDH1, CFI, CFP, CHEK1, CHST6, CLEC7A, CMA1, CNTFR, CPB2, CRYZL1, CSF1, CSF3, CST3, CST7, CX3CL1, CYP3A4, ECM1, EGF, ENTPD3, F10, F2, FABP1, FETUB, FGF16, FLRT1, FOLH1, GAPDH, GHR, GPNMB, GSN, HAMP, HJV, HK2, HRG, HS6ST1, HSD17B10, HSP90AB1, HSPA1A, ICAM1, IGF1, IL17RC, IL1B, IL1R2, IL1RAP, IL33R, KPNB1, KYNU, LGALS3, LRP1B, LSAMP, LYN, LYZ, MAP2K4, MAPK11, MAPK3, MB, MDH1, MED1, METAP2, MFGE8, MMP7, NEGR1, NME2, NMT1, NTRK2, PA2G4, PCSK7, PDCD1LG2, PDE9A, PF4, PI3, PKM, PLA2G7, PLG, POR, PRKCI, PSMA2, PYY, RAD51, RAN, RBP4, REG4, SBDS, SELE, SERPINA10, SERPINA4, SERPINC1, SERPINE2, SERPINF1, SERPINF2, SH2D1A, SHBG, SIGLEC6, SNX4, SOD2, SPHK1, SPINT1, SPOCK2, SRC, STAT1, STAT3, SYNCRIP, TFF2, TFPI, TKT, TNFRSF17, TNNI3, TOP1, TYK2, WNK3, XPNPEP1, XRCC6, YWHAZ
Column: mmc1.xlsx-Table_S3_MN_vs_MCD-Unnamed_2
Caption: Supplementary Tables 1–3

Genes (1156): AACS, ABCB4, ABCC5, ABCD1, ABCD2, ABRAXAS2, ACE2, ACKR2, ACO1, ACOX1, ACSL1, ACSL4, ACSL6, ACTN4, ACVR2A, ADAM10, ADAM17, ADAM9, ADAMDEC1, ADAMTS12, ADAMTS13, ADAP1, ADCY7, ADGRF1, ADGRF5, ADGRG1, ADGRL2, ADGRL3, ADGRV1, ADORA1, ADORA2B, ADORA3, ADTRP, AFF1, AGER, AGPAT1, AGRP, AGT, AICDA, AIM2, AIMP1, AIP, AKT1, ALB, ALOX15, AMBP, AMBRA1, ANGPT2, ANGPTL2, ANKRD42, ANXA1, AOPEP, APC, APOC1, APOD, APOE, APOH, APOL1, APP, AQP11, AQP4, ARF6, ARG2, ARID1A, ARIH2, ATG16L1, ATG5, ATG7, ATP1B1, ATR, ATXN3, AZU1, B3GNT2, B4GALNT1, B4GALT6, BAD, BAG2, BAG4, BCAR1, BCL2, BCL2L1, BCL2L10, BCL2L11, BCL6, BCL6B, BHLHE40, BICC1, BID, BIRC2, BIRC3, BIRC7, BMAL1, BMAL2, BMP10, BMP2, BMP2K, BMP5, BMP7, BMP8B, BMPER, BNIP3L, BPIFA1, BRAF, BRD2, BTF3, BTRC, BUB1, C1QTNF1, C1QTNF12, C2CD5, C3, C3AR1, C5, C5AR1, C5AR2, C6, C7, C8A, C9, CACNA1A, CADPS2, CALCA, CAMK2A, CAMK2D, CAMKV, CAMP, CARD16, CARD18, CARD8, CARTPT, CASP1, CASP4, CASP6, CASP8, CASR, CBL, CCDC88A, CCL11, CCL14, CCL17, CCL19, CCL2, CCL3L3, CCL5, CCN2, CCR2, CCR5, CCR6, CCR7, CD163, CD200, CD226, CD247, CD28, CD2AP, CD33, CD38, CD3G, CD40, CD40LG, CD44, CD47, CD48, CD55, CD5L, CD80, CD81, CD82, CD8A, CD8B, CD9, CDA, CDC42EP5, CDC73, CDH11, CDH12, CDH23, CDH3, CDK5R1, CDKN1A, CDKN2A, CDO1, CDON, CEACAM21, CEACAM5, CEACAM6, CEACAM7, CEBPA, CEBPB, CEBPD, CERS5, CES1, CFHR5, CFP, CFTR, CHD1, CHGA, CHMP1A, CHRNA3, CHST1, CHUK, CINP, CISH, CITED1, CKLF, CLC, CLCA2, CLEC11A, CLEC14A, CLEC4D, CLEC4E, CLEC4G, CLEC6A, CLIC1, CLIC4, CLOCK, CMPK2, CNKSR1, CNR1, COCH, COL2A1, COL6A1, COMMD1, COMP, COPA, COTL1, COX4I1, COXFA4L2, CPA3, CPAP, CPNE2, CPNE4, CPTP, CR2, CREB3L4, CREBBP, CRTC1, CRY1, CRY2, CRYAB, CSE1L, CSF1, CSF1R, CSF2, CSF3, CSK, CSNK1A1, CSNK1D, CSNK2B, CSRP1, CST3, CSTB, CTNNB1, CTSC, CTSE, CTSG, CTSS, CTSV, CTTN, CUEDC2, CX3CL1, CX3CR1, CXCL1, CXCL2, CXCL3, CXCL6, CXCL8, CXXC4, CYBC1, CYP19A1, CYP2C8, CYP2J2, CYSLTR1, CYTL1, DAGLA, DAPK1, DAXX, DCN, DDR2, DEAF1, DEFB126, DGKA, DGKZ, DHTKD1, DICER1, DIDO1, DIRAS3, DMBT1, DMD, DOCK5, DOK5, DPH5, DRD4, DUOX1, DUSP11, DUSP4, E2F1, E2F7, E2F8, EBI3, EFNB2, EGF, EGFR, EGR1, EHF, EHMT1, EIF2AK1, EIF2AK3, EIF2B5, EIF4G1, ELANE, ELF2, ELF5, ELN, ELOVL2, ENPP2, EOGT, EP300, EPB42, EPHA2, EPHA4, EPO, ERBB2, ERBB3, ERCC1, ERCC3, ERCC4, ERFE, ERN1, ERRFI1, ESR1, ESR2, ESRRA, ETV6, EXT1, EXT2, EZH2, F12, F13A1, F2, F2R, F3, F7, FADD, FAIM2, FAM3B, FANCA, FANCC, FAS, FASLG, FASN, FASTK, FAT1, FBXO42, FCGR1A, FCMR, FEM1A, FER, FES, FFAR1, FFAR4, FGA, FGB, FGD4, FGF18, FGF2, FGF22, FGF6, FGFR2, FGG, FKBP10, FLT3LG, FLT4, FOS, FOSL1, FOXC1, FOXM1, FOXN1, FOXP3, FPR2, FRK, FSTL1, FUT4, FZD5, GAB1, GABRA6, GADD45A, GALNT6, GALP, GALR1, GAST, GATA1, GATA2, GBP5, GCDH, GDF11, GDF15, GDF2, GFI1, GH1, GH2, GHR, GHRHR, GHRL, GHSR, GIPC1, GIPC2, GIPR, GIT1, GJC1, GLI1, GLI2, GNAI3, GNAQ, GNG11, GNG4, GNG7, GNPAT, GNRH1, GPBAR1, GPR132, GPR176, GPR37, GPR6, GPR63, GPR68, GPR75, GPR78, GPR84, GPR85, GPS1, GPSM3, GPX8, GRB10, GRIA4, GRIK2, GRIN1, GRIP1, GRM1, GRN, GSDMD, GSN, GSTP1, GTF2E2, H3C14, HADHA, HAVCR1, HBB, HCAR1, HCAR2, HCK, HDAC11, HDAC2, HECTD3, HECW1, HGF, HIF1A, HIPK2, HJV, HK1, HMGB1, HMGB2, HMGCR, HMOX1, HNF4A, HNF4G, HNRNPAB, HNRNPU, HOXA11, HOXA5, HOXA9, HOXB5, HOXB7, HOXB8, HOXC5, HOXC8, HOXD3, HP1BP3, HPGDS, HPS1, HSP90AA1, HSPA5, HTR7, HTT, IAPP, ID2, IFIT2, IFNA16, IFNA8, IFNAR1, IFNG, IFNGR1, IFNLR1, IFT57, IGF1, IGF1R, IGFALS, IGFBP1, IGFBP3, IGFBP4, IGFBP5, IGFBP7, IKBIP, IKBKB, IKBKG, IKZF1, IL10, IL10RA, IL11, IL11RA, IL12A, IL13, IL13RA2, IL15, IL16, IL17A, IL17C, IL17RA, IL17RB, IL17RD, IL18, IL18R1, IL1A, IL1B, IL1R1, IL1R2, IL1RAP, IL1RN, IL2, IL21, IL22, IL22RA2, IL24, IL25, IL26, IL27, IL3, IL31, IL33, IL36B, IL36RN, IL37, IL4, IL4R, IL5RA, IL6, IL6R, IL7, IL9, ILF3, ILK, INAVA, INPP5A, INSR, IRAK2, IRF1, IRF2, IRF4, IRF8, IRS4, ITGA1, ITGA11, ITGA2, ITGA4, ITGA9, ITGAX, ITGB3, ITPRID2, ITSN1, JAK1, JAK2, JUN, JUNB, JUP, KALRN, KAT2A, KAT5, KCNH2, KCNJ10, KCNN4, KDR, KHSRP, KIT, KITLG, KLF11, KLF16, KLF2, KLF6, KLK4, KLK5, KNG1, KRAS, KRT17, KRT5, L1CAM, LAG3, LAMA3, LAT, LBH, LBP, LCN2, LDB1, LECT2, LEF1, LEFTY2, LEP, LGALS1, LGALS3, LGALS9, LHB, LILRA2, LILRA5, LILRB3, LILRB4, LIMA1, LIPA, LIPE, LIPG, LMO2, LPL, LRBA, LRP1, LRP6, LRRK2, LTA, LTB, LTB4R, LTN1, LUM, LY6E, LYN, LYZ, LZTS2, MAML1, MANF, MAP3K11, MAP3K13, MAP3K14, MAP3K9, MAP4K3, MAPK1, MAPK10, MAPK12, MAPK13, MAPK4, MAPK6, MAPK8, MAPK8IP3, MAPK9, MAPKAPK2, MAPKAPK5, MAPT, MARCHF2, MARCO, MAS1, MAT1A, MATK, MAX, MBD5, MBIP, MC1R, MC2R, MC4R, MCF2, MCM7, MCPH1, MDK, MED16, MED24, MEFV, MEP1A, MET, MEX3C, MFN2, MITF, MMP2, MMP3, MR1, MS4A2, MSL3, MSLN, MSR1, MSTN, MTOR, MUC1, MUC2, MUC5AC, MVP, MYC, MYD88, MYF6, MYOD1, MYOF, NAAA, NAALADL2, NCF4, NCK2, NCOA1, NCOA3, NCOR1, NCOR2, NDFIP1, NDFIP2, NDP, NDST1, NDST2, NEIL2, NEO1, NEU3, NEUROD4, NEUROG3, NFATC2, NFE2L2, NFIC, NFKB1, NFKB2, NFKBIA, NHERF1, NLRC3, NLRC4, NLRC5, NLRP1, NLRP2, NLRP3, NLRP6, NLRP7, NMNAT1, NMUR1, NOCT, NOD1, NOP2, NOSTRIN, NPM1, NPRL2, NPY2R, NPY5R, NR1I2, NR3C1, NR3C2, NR4A1, NR5A2, NRG1, NRG2, NRP1, NRTN, NT5E, NUCKS1, NUMBL, OBSCN, OCLN, ODC1, OGA, OGG1, OGT, OLFM4, OPA1, OPN1LW, OPN1SW, OPN5, OPRK1, ORM1, ORM2, OSM, OXTR, P2RX4, P2RY10, P2RY11, P2RY12, PAEP, PAK2, PAK6, PANX1, PARG, PARP1, PAWR, PAX9, PCNA, PCSK1, PCSK9, PDCD4, PDE10A, PDE5A, PDGFRB, PDK2, PDPK1, PELI1, PELI2, PELI3, PELP1, PFKFB3, PGLYRP3, PHB1, PHF10, PHF6, PIAS4, PIK3C2B, PIK3CB, PIK3CG, PIK3R3, PIK3R4, PILRA, PILRB, PIM3, PIP5K1B, PITX3, PKHD1, PKIA, PKM, PKN3, PLA2G2D, PLA2G2E, PLA2G4B, PLA2G7, PLAU, PLCB3, PLCL1, PLG, PLIN5, PLK2, PLTP, PML, PNN, POLR2M, PON2, POPDC2, POU5F1, PPARG, PPARGC1A, PPIA, PPM1L, PPP1R1B, PRDM1, PRDX2, PRF1, PRKAA1, PRKCH, PRKCZ, PRKD1, PRKN, PRMT1, PRNP, PROC, PROK2, PRSS8, PSEN1, PSG3, PSMB11, PSMC5, PSME3, PSTPIP2, PTAFR, PTEN, PTGDR, PTGER2, PTGER3, PTGER4, PTGIR, PTGS2, PTH, PTMA, PTP4A1, PTPA, PTPN6, PTPRS, PTS, PTTG1, PTX3, PUF60, PXN, PYCARD, PYDC1, PYDC2, PYGO1, PYGO2, RAC2, RAG2, RAP1A, RARB, RARRES2, RASA1, RASA4, RASAL1, RASAL2, RASGRF1, RASSF10, RASSF3, RBFOX2, RBP4, RBPJ, RELA, RELB, RET, RETNLB, RGCC, RGS10, RGS3, RIMS2, RIOX1, RIPK1, RIPK2, RIPK3, RLN2, RNF112, RNF152, RNF31, RNF41, RORA, RORC, RPS6KA1, RPS6KA5, RRP1B, RUBCN, RUNX1, RXRB, S100A8, S100A9, S100B, S1PR1, S1PR3, S1PR5, SAA1, SAG, SCGB1A1, SCTR, SCYL1, SDC2, SDC4, SDCBP, SELE, SELL, SELP, SELPLG, SEMA6A, SERPIND1, SETD2, SFRP5, SFTPA1, SGPP1, SGPP2, SGTA, SHARPIN, SHH, SHOC2, SIGIRR, SIGLEC11, SIRPA, SIRT1, SIRT4, SIRT6, SIX4, SLAMF9, SLC11A1, SLC16A3, SLC39A14, SLC39A9, SLC4A1, SLC7A11, SLC7A2, SMAD4, SMAD5, SMAD7, SMARCA4, SMARCA5, SMC3, SMPD2, SMPD3, SNCA, SNCB, SNED1, SNTA1, SOCS1, SOCS2, SOCS3, SOCS6, SOD1, SOD2, SOD3, SORCS3, SOSTDC1, SOX11, SOX5, SP1, SPATA2, SPHK2, SPHKAP, SPI1, SPIN1, SPINDOC, SPINT2, SPP1, SPR, SPRY1, SREBF1, SRF, SST, ST14, STAT1, STAT3, STAT5A, STAT5B, STAT6, STK25, STK4, STS, STX11, SUCNR1, SUPT16H, SUPT20H, SUPT6H, SUZ12, SYT10, SYT15, SYT3, SYTL1, SYTL5, TAC1, TAC4, TACR1, TAF1, TAF10, TAF5, TAF9, TAFA4, TAP1, TARDBP, TAS2R14, TAS2R16, TBL3, TCF12, TCF3, TCF4, TEC, TERF2, TERT, TESK1, TEX14, TF, TFAM, TFCP2, TFPI, TGFB1, TGFB1I1, TGFBR2, TGIF1, THBD, THBS2, THRA, THRB, TICAM2, TIFA, TIPE2, TLCD3A, TLK2, TLR1, TLR10, TLR4, TLR5, TLR6, TMEM106A, TMEM79, TMPRSS6, TNF, TNFAIP3, TNFAIP6, TNFAIP8, TNFRSF11A, TNFRSF1A, TNFRSF1B, TNFRSF21, TNFSF10, TNFSF11, TNFSF12, TNFSF8, TNIP1, TNNI3, TNNT3, TOB1, TP53, TP53BP1, TP63, TP73, TPH2, TPM3, TPR, TRAF3IP2, TRAF3IP3, TRAF4, TRAIP, TRAT1, TREM1, TREM2, TRG, TRIM16, TRIM21, TRIM27, TRIM38, TRIP4, TRO, TRPA1, TSC22D1, TSC22D3, TTBK2, TUG1, TWIST1, TXK, TXNIP, TYK2, TYRO3, UBB, UBL4A, UCHL3, UCHL5, UCP2, ULK1, UMOD, UNC5B, UNC93B1, USP19, USP28, USP50, UTS2R, VASP, VCAN, VEGFA, VIP, VPS4B, VRK1, VSIG4, VSIR, VWF, WBP2, WDTC1, WNT1, WNT5A, WT1, WWTR1, XAF1, XBP1, XIAP, XPA, YAP1, YWHAQ, YWHAZ, YY1, ZBP1, ZBTB33, ZFP91, ZNF132, ZNF141, ZNF224, ZNF274, ZNF335, ZNF354A, ZNF384, ZNF710, ZSCAN26
Column: mmc3.xlsx-Table_S12-Table_S12_Upstream_regulators_for_P1_P2_P7_P9_MN_vs_MCD_and_N
Caption: Supplementary Tables 12–15

Paper: PMC9263421 (part 1 of 2)
